Paper: PMC12887263
Source: Rummagene, which extracts columns of genes from supplementary tables. Genes are given as human symbols even where the study used another organism, and not in the table's order.

Column: main.nxml-Table_3-Target_antigen
Genes (6): CD22, EGFR, ERBB3, KLRK1, MSLN, MUC1
